Paper: PMC2386054
Gene lists read by software from the paper's tables and supplementary files (Rummagene). Names were converted to human gene symbols, whatever the organism studied; row order is not kept.

Column: 1471-2164-9-S1-S12-S2.XLS-Table_2-Gene
Caption: We curated 3**2**  Additional file 2  Click here for file
Genes (107): AIF1, ALOX12, ARL6IP1, ATP5MC2, ATP5MC3, ATP6V1F, BGN, BMAL1, BYSL, C1R, C1S, CAVIN1, CCNI, CD163, CD4, CDC25B, CDH11, CDKN3, CENPF, CHD4, CKS1B, CKS2, CLTB, COCH, COL3A1, COL5A2, COL6A3, CTDSP2, CYP51A1, DKC1, DLGAP5, DNAJC2, DPYSL3, EDC4, EIF3G, ENO1, EZH2, FBLN2, FCGR2C, FDPS, FOXM1, GGH, GLOD4, GMPS, H2AZ1, HDGF, HLA-DPA1, HLA-DQB1, IGFBP7, KIF23, KPNA2, LRP1, LST1, MAD2L1, MAP2K7, MCM4, MCM6, MFAP2, MRPS12, MTHFD2, MYBL2, NAP1L1, NID2, NME1, NNMT, PCLAF, PCOLCE, PDAP1, PDGFRL, PEX2, PGK1, PLK1, POLR2E, PSMD11, PSME3, PTTG1, PUF60, RAD21, RANBP1, RPL15, RPL29, RRM1, RUVBL1, SLC4A2, SNRPC, SNRPF, SOX2, SPARC, TBC1D8, TBCB, THBS2, THY1, TNFRSF1B, TOP2A, TOPBP1, TPX2, TRAM1, TRIP13, TSN, TSR1, TUBB, TUBG1, TXNL4A, TYROBP, UBE2C, USP1, VCAN
